Paper: PMC9481457
Gene lists read by software from the paper's tables and supplementary files (Rummagene). Names were converted to human gene symbols, whatever the organism studied; row order is not kept.

Column: 41388_2022_2430_MOESM1_ESM.docx-0-gene
Caption: the dataset studied, most notably prostate carcinoma (PRAD) and colon adenocarcinoma (COAD) (Supplementary Fig. **1B**)  supplementary material
Genes (11): IDO1, DKK1, DKK3, TGFB1, CAV1, PRNP, PDGFC, RPL13A, APP, BACE1, ZEB1
